Paper: PMC12370833
Gene lists read by software from the paper's tables and supplementary files (Rummagene). Names were converted to human gene symbols, whatever the organism studied; row order is not kept.

Column: BRB3-15-e70740.nxml-TABLE_1-Target
Genes (6): C2, C1QC, C1QA, C1QB, C6, C7
